Paper: PMC5436075 (part 2 of 2)
Source: Rummagene, which extracts columns of genes from supplementary tables. Genes are given as human symbols even where the study used another organism, and not in the table's order.

Column: bcj201732x6.xlsx-Feuil1-Gene
Caption: Click here for additional data file
Genes (2385): AASDH, ABCA7, ABCB8, ABCC10, ABCC2, ABCD2, ABCF1, ABCF2, ABHD10, ABHD11, ABHD12, ABHD13, ABHD5, ABT1, ABTB1, ABTB2, ACAA2, ACACB, ACADSB, ACAP1, ACAP3, ACBD4, ACER1, ACER3, ACIN1, ACO1, ACOT13, ACOT7, ACP2, ACRV1, ACSL1, ACSL3, ACSL6, ACSM1, ACTB, ACTN1, ACTR10, ACTR3, ACTR3B, ACTR3C, ACVRL1, ACY3, ADAM12, ADAMTS12, ADAMTS2, ADAMTS8, ADCK2, ADGRD1, ADHFE1, ADI1, ADORA2B, ADPGK, ADPRM, ADSS1, AFF3, AFG3L2, AGBL2, AGT, AHCY, AHI1, AIMP2, AK9, AKAP13, AKAP19, AKAP7, AKAP8, AKR1A1, AKR1B1, AKR7A3, AKT1S1, ALAS1, ALDH1B1, ALDH2, ALDH3A2, ALDH3B1, ALKBH5, ALKBH8, ALOX15B, ALOX5, ALPK1, AMH, AMN1, AMT, AMY1A, AMY2A, AMY2B, ANGPTL2, ANKAR, ANKFY1, ANKMY2, ANKRD11, ANKRD13D, ANKRD22, ANKRD42, ANKRD49, ANKRD6, ANKRD7, ANKS6, ANKZF1, ANLN, ANP32B, ANXA2, ANXA5, AP1G2, AP1S1, AP1S2, AP1S3, AP3S1, APBB1, APBB1IP, APBB3, APEX2, APIP, APLF, APLN, APOBEC3D, APOBEC3H, APOC1, APOE, APOL1, APOO, AQP2, AQP6, ARF5, ARF6, ARFIP2, ARGLU1, ARHGAP15, ARHGAP24, ARHGAP27, ARHGAP39, ARHGAP9, ARHGEF3, ARHGEF37, ARHGEF39, ARID1B, ARL10, ARL11, ARMC10, ARMC2, ARMC8, ARPC1A, ARPC1B, ARPC2, ARPC5L, ARR3, ARRDC5, ARSD, ARSI, ASAH1, ASAP3, ASB13, ASB7, ASF1A, ASF1B, ASIC1, ASNS, ASTE1, ASTN2, ATF5, ATG10, ATG9B, ATIC, ATM, ATN1, ATOX1, ATP13A1, ATP1B3, ATP2A3, ATP5MC3, ATP6AP2, ATP6V1A, ATP6V1B2, ATP6V1F, ATP6V1G3, ATP6V1H, ATP8B2, ATPAF2, ATPSCKMT, ATXN7L2, AUNIP, AURKA, AXIN2, AZIN2, B3GALNT1, B3GALT1, B4GALNT3, B4GALT2, BABAM2, BACH2, BAHD1, BANK1, BASP1, BAZ2A, BBIP1, BBS2, BBS4, BCAP29, BCAR3, BCL11B, BCL2L12, BCL7B, BCLAF1, BDH1, BEND4, BEND6, BEST4, BET1, BET1L, BFAR, BFSP1, BGN, BID, BIK, BIN1, BIRC5, BIRC7, BLK, BLMH, BLVRA, BMI1, BMP1, BMPR2, BPNT1, BRD1, BRD3, BRD8, BRI3, BST1, BTBD2, BTG1, BTG3, BTLA, BTN2A1, BTN3A1, BTN3A2, BTN3A3, BUB1, BUD23, BUD31, BZW1, BZW2, C10orf53, C12orf42, C16orf54, C16orf95, C19orf12, C19orf44, C1QTNF3, C1QTNF7, C1R, C1S, C1orf21, C1orf216, C2, C21orf58, C22orf31, C2CD5, C2orf76, C3orf18, C5, C5AR1, C5orf34, C6orf52, C7orf25, C9orf40, CA3, CABLES2, CABYR, CACNA1D, CACNA1G, CACNA1I, CACYBP, CALCOCO1, CALHM5, CALML5, CALU, CAMK1, CAMK2D, CAMKK2, CAMSAP3, CAMTA2, CAPN12, CAPN13, CAPN3, CAPZA2, CARD8, CARD9, CARMIL1, CARNS1, CARS2, CASP8, CAT, CATSPER2, CATSPERG, CAVIN3, CBLB, CBLL1, CBS, CBX3, CBX7, CCDC126, CCDC138, CCDC149, CCDC15, CCDC150, CCDC157, CCDC174, CCDC180, CCDC28B, CCDC50, CCDC62, CCDC66, CCDC71L, CCDC97, CCIN, CCL22, CCNB1, CCNB2, CCNDBP1, CCNE1, CCNE2, CCNL1, CCNL2, CCNT2, CCR1, CCR6, CCRL2, CCT4, CCT5, CCT6A, CCT8, CCZ1, CCZ1B, CD14, CD276, CD300C, CD300LF, CD40, CD40LG, CD47, CD69, CD74, CD81, CDC14A, CDC16, CDC25A, CDC25C, CDC40, CDC42BPG, CDC42SE1, CDC42SE2, CDC45, CDC6, CDCA2, CDCA3, CDCA4, CDCA5, CDCP1, CDHR4, CDK1, CDK5, CDK6, CDK7, CDKN1B, CDKN3, CDR2L, CDT1, CEACAM1, CEACAM6, CELF2, CELSR1, CENPA, CENPH, CENPM, CENPN, CENPO, CENPP, CENPU, CEP126, CEP250, CEP41, CEP55, CEP95, CERCAM, CES1, CFAP20DC, CFAP221, CFAP299, CFAP44, CFAP68, CFAP91, CHAC1, CHAC2, CHAF1A, CHAF1B, CHCHD2, CHCHD3, CHCHD6, CHD1, CHD2, CHD7, CHD9, CHEK1, CHEK2, CHML, CHMP7, CHP1, CHRNA1, CHST1, CHST15, CILK1, CIRBP, CIROZ, CISD1, CIZ1, CKS1B, CKS2, CLASRP, CLEC17A, CLEC18C, CLEC2L, CLEC4E, CLK1, CLK3, CLK4, CLN6, CLPTM1L, CLSTN2, CLVS1, CMBL, CMC2, CMPK2, CMSS1, CMTR2, CNN2, CNOT4, CNTN6, COA1, COG1, COG3, COIL, COL1A1, COL1A2, COL3A1, COL4A1, COL4A2, COL5A1, COL5A2, COL6A1, COL6A2, COL6A3, COL8A2, COMT, COP1, COPG2, COPRS, COPS6, COQ10A, COQ2, COQ7, COQ8A, CORO1C, COX7A2L, COXFA4, CPNE3, CPNE5, CPQ, CPSF3, CPSF4, CPT1C, CRABP2, CRAMP1, CRBN, CRCP, CREB5, CREBBP, CREBRF, CREBZF, CREG1, CRELD1, CREM, CRISPLD2, CROCC, CROT, CRTC1, CRTC3, CRY2, CRYGN, CSAD, CSF2RA, CSNK1E, CSRP1, CSTB, CSTF2, CTC1, CTHRC1, CTNNBIP1, CTNND2, CTPS1, CTSB, CTSD, CTSE, CTSK, CTSL, CTTN, CUBN, CUL1, CWC22, CX3CR1, CXCR4, CXXC5, CYB561D1, CYCS, CYLD, CYP1A1, CYP27A1, CYP27B1, CYP4F11, CYREN, CYTH4, DAP3, DAZAP2, DBF4, DBI, DCAF1, DCAF13, DCAF16, DCAF6, DCAF8, DCBLD2, DCUN1D5, DDIAS, DDX10, DDX17, DDX39B, DDX56, DECR1, DENND10, DENND6A, DEPDC1, DEPDC1B, DEPDC4, DEPDC5, DERL3, DET1, DFFB, DGKA, DHCR24, DHODH, DHRS7B, DIDO1, DIPK2A, DIS3, DISP1, DLD, DLEC1, DLGAP3, DMAP1, DMC1, DMRT1, DMWD, DNAAF5, DNAH1, DNAH8, DNAI4, DNAJA1, DNAJB11, DNAJB6, DNAJC16, DNAJC2, DNAJC9, DNASE2, DNER, DNM1, DOCK10, DOCK3, DOK4, DOK7, DONSON, DOP1A, DOP1B, DPF2, DPYSL2, DPYSL3, DRAM1, DRC2, DSCC1, DSN1, DTD1, DTD2, DTL, DTX2, DTX4, DTYMK, DUS4L, DUSP10, DUSP18, DVL1, DVL2, DYNLL1, DYRK1B, DYSF, DZANK1, E2F1, E4F1, EAPP, EBI3, EBP, ECE2, ECHDC2, EDAR, EEPD1, EFCAB11, EFCAB5, EFCAB8, EFEMP2, EFHC1, EFNA5, EHD2, EHMT1, EIF2AK1, EIF2S1, EIF3B, EIF3H, EIF4A3, EIF4E1B, EIF4H, ELAC1, ELAVL1, ELF2, ELFN2, ELN, ELOA, ELOC, EMC8, EME1, EMILIN1, EML3, EML5, EMSY, ENAM, ENGASE, ENO1, ENO2, ENO4, ENOSF1, ENPP3, ENY2, EPC1, EPC2, EPHB2, EPHB4, EPHB6, EPHX4, EPM2A, EPM2AIP1, EPN2, ERCC6L, ERO1B, ERP27, ERP44, ERVW-1, ETV6, ETV7, EVA1A, EVI2B, EXOC3L1, EXOC4, EXOSC10, EXT1, EXTL1, EZH1, EZH2, EZR, FA2H, FAAP24, FAH, FAHD2A, FAHD2B, FAM111A, FAM114A1, FAM151B, FAM156B, FAM167B, FAM169A, FAM177A1, FAM186B, FAM193B, FAM20A, FAM20C, FAM219B, FAM220A, FAM229A, FAM3C, FAM47E, FAM53B, FAM78A, FAM9B, FANCF, FANCI, FAP, FARP1, FARSB, FASTKD4, FBLIM1, FBXL16, FBXL3, FBXL4, FBXL7, FBXO16, FBXO2, FBXO3, FBXO42, FBXO43, FBXO44, FCER1G, FCGR1A, FCHSD1, FCHSD2, FCMR, FCRL1, FCRL2, FCRL4, FCRL6, FDCSP, FDPS, FDXR, FEM1B, FEN1, FEZ2, FGD3, FGF8, FGFR1, FGGY, FHIP1B, FIBCD1, FIRRM, FJX1, FKBP10, FKBP1A, FKBP4, FKBP7, FKRP, FLVCR2, FLYWCH1, FMC1-LUC7L2, FMNL1, FMO4, FMO5, FNBP4, FNDC1, FOXI2, FOXM1, FOXO1, FOXO3, FOXO4, FOXP1, FPGT-TNNI3K, FPR1, FRMD4A, FSTL1, FUCA1, FUNDC1, FXR2, FXYD7, FYCO1, FYRD1, FZD2, FZD3, GAB3, GABRB2, GABRD, GALNT14, GALNT6, GAREM1, GARIN1A, GAS2L1, GAS2L3, GBA2, GCC1, GCH1, GCK, GCSH, GDPGP1, GET1, GFPT2, GGA2, GGCT, GGH, GIGYF1, GINS1, GINS2, GJA1, GJA4, GJB6, GK, GK5, GLA, GLB1L, GLI2, GLIPR1, GLOD5, GLRX, GLRX3, GLS2, GLYCTK, GM2A, GMDS, GMEB2, GMIP, GMNN, GMPS, GNAT2, GNB2, GNG5, GOLGA6L4, GOLGA7B, GOLM1, GPATCH1, GPC1, GPCPD1, GPM6A, GPN3, GPNMB, GPR137C, GPR143, GPR153, GPR183, GPR37, GPR55, GPRASP1, GPRASP3, GPRIN1, GPS2, GPX8, GRAPL, GREB1, GRHL1, GRIN2C, GRM8, GSN, GSTA4, GSTK1, GSTP1, GSTZ1, GUSB, GYPA, GYPB, GZMB, H2AZ2, HADHB, HAMP, HAO1, HARS2, HAS3, HAT1, HAVCR2, HDAC9, HEATR6, HEG1, HELQ, HEMK1, HEMK2, HEPH, HERC1, HERC6, HEXIM1, HHIPL1, HIBADH, HIF1AN, HIGD1A, HILPDA, HIVEP2, HIVEP3, HJURP, HKDC1, HLA-DPA1, HLA-DRA, HLA-F, HMBS, HMGA1, HMGB3, HMGCS1, HMGN1, HNRNPA2B1, HNRNPAB, HNRNPDL, HOGA1, HOMER2, HOOK1, HOPX, HOXA1, HPRT1, HR, HROB, HSD17B10, HSD17B11, HSD17B12, HSD17B14, HSD17B3, HSD3B7, HSP90AA1, HSPA1L, HSPA4, HSPA4L, HSPA5, HSPD1, HSPE1, HSPH1, HTATIP2, HTR3A, HTRA1, HTRA4, HTT, HUS1, IAH1, IBSP, ICAM1, IDH1, IDH2, IFFO1, IFI27L1, IFIT5, IFITM10, IFRD1, IFT88, IGF2BP2, IGFBP2, IGFBP7, IGFL2, IGLL5, IGSF3, IGSF6, IKBIP, IL11RA, IL15RA, IL16, IL18, IL18RAP, IL31RA, IL40, IL4I1, IL7, IMMP2L, IMMT, IMPDH1, ING2, ING4, ING5, INO80B, INO80D, INPP4B, INSIG1, INSM2, INTS4, IP6K1, IP6K3, IQCC, IQSEC1, IRF9, ITFG2, ITGA3, ITGA7, ITGAX, ITGB1BP1, ITGB2, ITIH5, IVD, JAKMIP3, JARID2, JCHAIN, JMJD1C, JMY, JPH3, JPT1, KANSL1, KAT2B, KAT5, KAT8, KATNAL2, KBTBD6, KBTBD7, KCMF1, KCNA3, KCNA6, KCND1, KCNE3, KCNIP2, KCNJ1, KCNJ10, KCNJ8, KCNMA1, KDELR2, KDELR3, KDF1, KDM2A, KDM8, KDSR, KGD4, KHDC1, KHNYN, KIAA0040, KIAA0753, KIF13B, KIF18A, KIF21B, KIF22, KIF23, KIF24, KIF25, KIF26B, KIF2C, KIF4A, KISS1R, KLC4, KLF10, KLF15, KLF17, KLF2, KLHDC2, KLHDC8B, KLHDC9, KLHL17, KLHL18, KLHL21, KLHL42, KLHL7, KLHL9, KMT2A, KMT5B, KPNA2, KPNA5, KRT1, KRT72, KRT73, KRT78, KRTAP17-1, KRTAP4-12, L3MBTL3, LAMA4, LAMB1, LAMB3, LANCL2, LAP3, LARGE2, LATS1, LAYN, LCE1E, LCN10, LDAH, LDB3, LDHA, LDLRAP1, LEF1, LENG8, LEPROTL1, LGALS1, LGALS3, LGALS3BP, LGI2, LHX8, LILRB4, LIMD1, LINGO3, LINS1, LIPE, LIPG, LIPI, LMBR1, LMBR1L, LMBRD1, LMNA, LMO2, LMTK3, LONP2, LOXL1, LOXL2, LRATD2, LRFN3, LRG1, LRR1, LRRC15, LRRC32, LRRC37B, LRRC4, LRRC42, LRRC59, LRRCC1, LRSAM1, LSM5, LSM8, LSS, LTA, LTBR, LTO1, LTV1, LUC7L3, LY96, LYRM4, LZTFL1, MACC1, MACROH2A1, MAD2L1, MAFB, MAGED1, MAML2, MANSC4, MAP1B, MAP2K7, MAP3K1, MAP3K13, MAP3K14, MAP3K4, MAP3K7CL, MAP4K5, MAP6, MAPDA, MAPK1IP1L, MARVELD1, MASP1, MBD5, MBP, MBTD1, MCM4, MCM6, MCM7, MCM9, MDFIC, MDH1, MDH2, MDM4, MEAF6, MECP2, MED17, MED23, MED28, MED29, MEF2A, MELK, MEST, METRNL, METTL1, METTL14, METTL16, METTL17, METTL2A, METTL2B, METTL3, MFAP2, MFSD1, MFSD2A, MFSD2B, MFSD8, MGA, MGLL, MINDY1, MIS12, MIS18A, MITF, MKRN1, MMP14, MMP15, MMP19, MMP2, MMP25, MMP7, MMP9, MND1, MORC3, MOSMO, MPC2, MPEG1, MPHOSPH8, MPLKIP, MPST, MPV17, MPV17L, MPV17L2, MRC2, MRFAP1L1, MRI1, MRM2, MRNIP, MRPL13, MRPL15, MRPL32, MRPL37, MRPL38, MRPS33, MS4A12, MS4A2, MSH6, MSL2, MSMO1, MSRB2, MSTO1, MTCH2, MTERF2, MTERF3, MTF1, MTHFD1L, MTHFD2, MTMR10, MTO1, MTRFR, MUC13, MUS81, MXD1, MXI1, MXRA5, MYBL2, MYCBP, MYEOV, MYH3, MYL2, MYNN, MYO10, MYO1B, MYO3B, MYOM1, MYORG, MYSM1, MZF1, N4BP2L1, N4BP2L2, NAA20, NAA50, NAALADL1, NAGPA, NAGS, NAMPT, NANOS1, NANS, NCAPG2, NCOR1, NCS1, NDC1, NDC80, NDRG3, NDRG4, NDUFA5, NDUFAF6, NDUFB2, NEBL, NECAB3, NECAP1, NECTIN2, NECTIN4, NEK2, NELFA, NELFCD, NEMF, NES, NET1, NEURL2, NEURL4, NEUROG2, NEXMIF, NF2, NFAM1, NFATC2, NFATC3, NFE2L3, NFRKB, NFX1, NHLRC4, NHSL3, NIBAN1, NIFK, NIPBL, NIPSNAP2, NISCH, NLN, NLRC3, NLRC5, NLRP1, NLRP5, NNMT, NOL10, NOM1, NOP16, NOX1, NOXA1, NPAS2, NPEPL1, NPHP3, NPL, NPRL2, NPW, NR1D2, NR1H3, NR2C1, NR3C2, NRG1, NRG4, NRGN, NSD3, NSMAF, NT5C3A, NTAQ1, NTNG1, NUBPL, NUDCD1, NUDCD3, NUDT1, NUDT11, NUDT16, NUDT7, NUDT8, NUF2, NUMA1, NUP160, NUP214, NUP35, NUP37, NUP42, NXF1, OAZ2, ODF1, ODF2L, OGT, OIP5, OLA1, OLFML2B, OLFML3, OR2C1, OR52N4, OR8S1, ORC5, OSBPL10, OSBPL7, OSCAR, OSGEP, OSGIN2, OSR1, OTUD1, OTUD3, OVGP1, P2RX1, P2RY10, P2RY11, P2RY6, P3H4, P4HTM, PABPC1, PABPC4, PAICS, PAIP2B, PAK6, PALLD, PANK1, PAPLN, PAPSS2, PAQR4, PAQR8, PARP16, PARP6, PARPBP, PARVA, PARVG, PATE2, PATJ, PATL2, PBK, PCBD1, PCBP4, PCDH12, PCDH17, PCED1A, PCF11, PCGF3, PCID2, PCIF1, PCNA, PCP2, PCP4, PCSK7, PCYT1A, PDAP1, PDCD6IP, PDCL3, PDE4B, PDE4C, PDE8A, PDGFD, PDIA3, PDIA4, PDIA6, PDK3, PDLIM1, PDPN, PDZD11, PEA15, PECR, PF4V1, PFKFB1, PFKFB4, PFN4, PGAM1, PGAP3, PGD, PGF, PGM1, PGS1, PHACTR4, PHC1, PHC3, PHF1, PHF10, PHF12, PHF21A, PHF3, PHIP, PHLDB1, PHYH, PICK1, PIGF, PIGG, PIGL, PIGX, PIMREG, PIP4K2A, PIP4P1, PIP5K1B, PITPNM3, PKD1L1, PKD2L1, PKD2L2, PKHD1L1, PKM, PKMYT1, PLA1A, PLA2G2D, PLA2G6, PLA2G7, PLAA, PLAU, PLAUR, PLCB2, PLCH2, PLCL2, PLD2, PLEK, PLEKHA8, PLEKHB1, PLEKHG1, PLIN2, PLOD1, PLOD3, PLPP1, PLXNB1, PLXND1, PMPCB, PMVK, PNISR, PNKD, PNMA1, PNN, PNO1, PNPLA2, PNPLA4, PNPLA8, POC1A, POLA2, POLD2, POLDIP2, POLE2, POLR1F, POLR2A, POLR2C, POLR2D, POLR2J, POLR2M, POLR3E, POMT1, POP1, POP7, POPDC3, POT1, PPA1, PPIA, PPIC, PPIF, PPIL4, PPM1G, PPM1H, PPM1K, PPM1M, PPP1R17, PPP1R1B, PPP1R26, PPP1R3F, PPP2R5B, PPP6R2, PPP6R3, PRDM11, PRDM15, PRDX1, PRDX6, PRH2, PRKAB1, PRKAB2, PRKAR1B, PRKCD, PRKD2, PRKRA, PRM1, PROSER3, PRPF3, PRPF38B, PRPF8, PRR4, PRRC2B, PRRG4, PRRT2, PRRX2, PRSS53, PRUNE1, PRXL2A, PSAP, PSMA2, PSMA8, PSMB5, PSMC2, PSMC3IP, PSMD1, PSMD14, PSMD2, PSMD9, PSMG1, PSPH, PTAFR, PTAR1, PTGDR2, PTGFRN, PTGIR, PTGR1, PTK6, PTP4A3, PTPN4, PTS, PTTG1, PTTG1IP, PUDP, PUM1, PUS10, PUS7, PVR, PXDN, PXDNL, PXMP2, PYHIN1, QPCT, QRICH1, QRSL1, R3HDM2, RAB11FIP2, RAB13, RAB1A, RAB20, RAB27B, RAB32, RAB37, RAB42, RABL2B, RAC1, RACGAP1, RAD51, RAD51B, RAD54B, RAD54L, RAD54L2, RAI1, RALA, RALGPS2, RAMP3, RAN, RANBP1, RAP2B, RARS1, RARS2, RASA2, RASGRP2, RASL11A, RASL12, RASSF4, RBBP7, RBM26, RBM28, RBM39, RBM4, RBM47, RBM4B, RBM5, RBPMS2, RBSN, RCL1, RCN1, RDH16, REC8, RECQL4, REEP4, RELB, RELCH, REM2, REPIN1, RESF1, REXO1, RFC2, RFC4, RFESD, RFX1, RFX3, RFX7, RGMB, RGPD5, RGPD6, RGS10, RGS20, RHBDF1, RHBDL1, RHBDL2, RHEB, RHOT2, RIC3, RICTOR, RIDA, RIGI, RIN2, RINT1, RIPK2, RIPK3, RMC1, RMDN1, RMI2, RNASEH1, RNASEL, RNF125, RNF130, RNF14, RNF146, RNF167, RNF19B, RNF220, RNF41, RNF43, RNF44, RP1L1, RPA3, RPAIN, RPL39L, RPP40, RPRD1B, RPRD2, RREB1, RRM2, RRP1, RSAD2, RSBN1, RSPH1, RSPH4A, RSPO3, RSRP1, RTN3, RTN4, RUBCN, RUBCNL, RUMY1, RUMY2, RUMY4, RUNX1, RUSF1, RWDD2B, RXYLT1, RYK, RYR2, S100A16, S1PR1, S1PR4, SACS, SAFB2, SAMD14, SAMD3, SAMD4B, SAMD9, SANBR, SAP30, SAR1A, SARAF, SAXO2, SAXO4, SBF1, SBK1, SCAI, SCAPER, SCARB1, SCCPDH, SCD, SCML4, SCN3A, SCPEP1, SCUBE2, SDC2, SDC4, SDHAF3, SDHD, SDK2, SDR16C5, SDR39U1, SDSL, SEC22A, SEC24B, SECISBP2, SECISBP2L, SELENOS, SELENOT, SEMA3F, SEMA4B, SEMA4G, SENP6, SERINC5, SERP1, SERPINA1, SERPINF1, SERPINH1, SESN2, SESN3, SETD1B, SETD3, SETD4, SETD6, SETDB1, SETDB2, SFSWAP, SFXN2, SFXN4, SGK1, SGK3, SGO2, SGSM2, SH2B1, SH2D3C, SH3PXD2B, SH3RF1, SH3TC1, SHCBP1, SHF, SHLD3, SHPRH, SHROOM2, SHROOM3, SIAE, SIAH2, SIDT1, SIGLEC7, SIGLEC8, SIGLEC9, SIK3, SIMC1, SIRAL1, SIRT5, SKA1, SKA3, SKAP2, SKIL, SKOR1, SLA, SLAMF6, SLAMF8, SLBP, SLC10A4, SLC10A7, SLC12A8, SLC15A4, SLC16A1, SLC18B1, SLC1A1, SLC20A1, SLC22A4, SLC22A5, SLC24A3, SLC25A1, SLC25A13, SLC25A17, SLC25A19, SLC25A3, SLC25A30, SLC25A33, SLC25A45, SLC25A5, SLC29A1, SLC29A2, SLC29A3, SLC2A1, SLC2A14, SLC2A3, SLC31A1, SLC31A2, SLC35A2, SLC35B3, SLC35D4, SLC35E2B, SLC38A1, SLC39A1, SLC39A11, SLC39A5, SLC39A8, SLC3A1, SLC43A1, SLC43A3, SLC44A2, SLC47A2, SLC49A3, SLC49A4, SLC4A2, SLC4A5, SLC4A8, SLC52A3, SLC5A5, SLC66A3, SLC7A11, SLCO3A1, SLIT1, SMAD3, SMC1A, SMCHD1, SMCO4, SMG1, SMIM19, SMIM2, SMIM20, SMS, SMYD3, SNAP29, SND1, SNIP1, SNPH, SNRPN, SNX24, SNX7, SOAT2, SOD1, SOD2, SOFU1, SORCS3, SOX4, SP100, SP110, SP140, SP140L, SP5, SPA17, SPACDR, SPAG16, SPAG5, SPAG6, SPAG8, SPARC, SPATA20, SPATA6L, SPC24, SPC25, SPECC1, SPECC1L, SPG11, SPHK1, SPINK2, SPMIP7, SPMIP8, SPPL2B, SPRED1, SQLE, SRCAP, SRD5A1, SRI, SRRM2, SRSF5, SSBP1, SSBP3, SSTR2, SSX1, ST3GAL6, ST6GALNAC6, ST7L, STARD3NL, STARD5, STAT5B, STEAP3, STK17A, STK31, STK39, STMN1, STMN3, STMP1, STOX1, STRAP, STRC, STRIP1, STX1A, STX7, STXBP6, STYXL1, SUMF2, SUMO3, SUN2, SUN3, SUPT3H, SUPT5H, SUSD3, SUV39H1, SUV39H2, SYAP1, SYK, SYNC, SYNGAP1, SYNGR3, SYNPO, SYTL1, SYTL4, SZT2, TAB2, TAF13, TAF3, TAF6, TAF6L, TAF7, TAF9, TAGAP, TAS2R5, TBC1D10C, TBC1D20, TBC1D32, TBL1X, TBL2, TBP, TBX6, TC2N, TCEAL2, TCEANC, TCF19, TCF4, TCFL5, TCN2, TCTN2, TDO2, TEKTIP1, TENM2, TENT5C, TEP1, TERT, TESC, TET1, TET2, TEX19, TFDP2, TGFBR2, TGM2, THUMPD1, THY1, TIA1, TIGAR, TIGD7, TIMMDC1, TIMP1, TIPE1, TJAP1, TJP3, TK1, TLE5, TM2D1, TM6SF1, TMCO4, TMEM106C, TMEM119, TMEM121B, TMEM132B, TMEM143, TMEM144, TMEM14C, TMEM150B, TMEM154, TMEM163, TMEM175, TMEM176A, TMEM176B, TMEM178A, TMEM200C, TMEM209, TMEM216, TMEM237, TMEM25, TMEM259, TMEM40, TMEM41A, TMEM45B, TMEM50A, TMEM51, TMEM60, TMEM62, TMEM63A, TMEM70, TMEM71, TMEM74, TMEM80, TMEM86A, TMEM94, TMEM97, TMPRSS2, TMUB2, TNFAIP8, TNFRSF10A, TNFRSF12A, TNFSF8, TNIP2, TNNT3, TNRC6A, TNRC6B, TOB1, TONSL, TOR3A, TP53I3, TPBG, TPGS2, TPH1, TPI1, TPM1, TPMT, TPST1, TPX2, TRAF5, TRAIP, TRAM2, TRANK1, TREM2, TREML2, TRIB1, TRIM22, TRIM23, TRIM24, TRIM3, TRIM43, TRIM5, TRIM50, TRIM65, TRIM73, TRIP13, TRMO, TRMT10A, TRMT44, TSC2, TSLIG2, TSLIG3A, TSPAN13, TSPAN33, TSPAN6, TSPYL1, TSPYL4, TTBK2, TTC12, TTC28, TTC31, TTC39B, TTL, TTN, TTYH3, TUBA1A, TUBA1B, TUBA1C, TUBB, TUBB4B, TUBE1, TUBG1, TUBGCP3, TUBGCP6, TUSC3, TUT7, TWSG1, TYK2, TYMS, TYROBP, UBA7, UBAP1L, UBE2A, UBE2D1, UBE2D2, UBE2D4, UBE2F, UBE2H, UBE2L3, UBE2R2, UBE2S, UBE2T, UBE2V2, UBL3, UBR2, UBXN7, UBXN8, UFL1, UFSP1, UGP2, ULK1, UMPS, UNC13D, UNG, UNKL, UPP1, UQCC1, UQCRH, UQCRHL, UROS, USF3, USP15, USP20, USP21, USP24, USP38, USP4, USP44, USP47, USP48, USP6NL, USPL1, UTP4, UTRN, UTS2B, VAMP1, VASH1, VASN, VAV3, VCF2, VCL, VDAC1, VDAC2, VDAC3, VEGFC, VGF, VILL, VKORC1L1, VN1R1, VOPP1, VPREB1, VPS11, VPS13C, VPS13D, VPS36, VPS37C, VPS52, VRK1, VSIG10L, VWA3A, WARS1, WAS, WDR19, WDR27, WDR33, WDR35, WDR37, WDR41, WDR59, WDR6, WDR62, WDR73, WDR91, WHAMM, WIPI1, WIPI2, WNT10B, WNT16, WSB2, XAB2, XK, XKRX, XRCC2, XRCC3, XRCC4, XRN1, YBX1, YJU2B, YKT6, YPEL3, YTHDC1, YWHAG, YWHAH, YWHAQ, ZBBX, ZBED5, ZBTB18, ZBTB21, ZBTB24, ZBTB37, ZBTB4, ZBTB40, ZBTB47, ZBTB6, ZBTB7B, ZC3H12B, ZC3HC1, ZC4H2, ZCRB1, ZDHHC11, ZDHHC21, ZDHHC4, ZER1, ZFP14, ZFP2, ZFP28, ZFP3, ZFP30, ZFP36L2, ZFP90, ZFYVE21, ZGPAT, ZHX3, ZIK1, ZKSCAN5, ZKSCAN8, ZMYND11, ZNF101, ZNF114, ZNF136, ZNF138, ZNF14, ZNF146, ZNF148, ZNF154, ZNF155, ZNF165, ZNF169, ZNF17, ZNF174, ZNF175, ZNF180, ZNF181, ZNF19, ZNF208, ZNF211, ZNF212, ZNF217, ZNF222, ZNF223, ZNF226, ZNF227, ZNF230, ZNF233, ZNF234, ZNF235, ZNF239, ZNF24, ZNF248, ZNF256, ZNF257, ZNF264, ZNF266, ZNF268, ZNF274, ZNF276, ZNF277, ZNF282, ZNF283, ZNF284, ZNF286A, ZNF292, ZNF302, ZNF304, ZNF317, ZNF320, ZNF329, ZNF331, ZNF333, ZNF335, ZNF33A, ZNF33B, ZNF343, ZNF345, ZNF350, ZNF354B, ZNF362, ZNF383, ZNF384, ZNF391, ZNF395, ZNF404, ZNF417, ZNF418, ZNF419, ZNF420, ZNF432, ZNF439, ZNF44, ZNF441, ZNF445, ZNF446, ZNF45, ZNF461, ZNF470, ZNF493, ZNF500, ZNF506, ZNF512B, ZNF527, ZNF528, ZNF529, ZNF530, ZNF540, ZNF546, ZNF548, ZNF549, ZNF550, ZNF554, ZNF555, ZNF559, ZNF561, ZNF566, ZNF567, ZNF568, ZNF569, ZNF571, ZNF573, ZNF577, ZNF582, ZNF583, ZNF584, ZNF585A, ZNF585B, ZNF586, ZNF587B, ZNF589, ZNF592, ZNF606, ZNF607, ZNF610, ZNF614, ZNF615, ZNF616, ZNF619, ZNF624, ZNF626, ZNF644, ZNF660, ZNF671, ZNF681, ZNF705A, ZNF71, ZNF711, ZNF74, ZNF740, ZNF75A, ZNF764, ZNF768, ZNF770, ZNF772, ZNF773, ZNF776, ZNF780A, ZNF780B, ZNF785, ZNF790, ZNF791, ZNF792, ZNF793, ZNF814, ZNF816, ZNF829, ZNF83, ZNF831, ZNF836, ZNF852, ZNF875, ZNF91, ZNG1B, ZNHIT1, ZNRF2, ZPBP2, ZRANB2, ZSCAN18, ZSCAN2, ZSCAN22, ZSCAN26, ZSCAN5A, ZSCAN9, ZSWIM5, ZWINT, ZXDC, ZZEF1
